Paper: PMC8105326
Source: Rummagene, which extracts columns of genes from supplementary tables. Genes are given as human symbols even where the study used another organism, and not in the table's order.

Column: 41598_2021_88671_MOESM7_ESM.xlsx-Supp_Table_S2-Gene
Caption: the five studied tumors were kept for further analysis, i.e. 77 exonic mutations (Tables **S2**)  Supplementary Table S2
Genes (6): AZIN1, COG3, COPA, GATAD2A, GLT8D1, SLC25A39

Column: 41598_2021_88671_MOESM9_ESM.xlsx-Supp_Table_S4-Gene
Caption: of GLT8D1, GATAD2A, SLC25A39, AZIN1, COG3 and COPA mutations on genomic DNA (see Table **S4**)  Supplementary Table S4
Genes (7): AZIN1, CDKN2B, COG3, COPA, GATAD2A, GLT8D1, SLC25A39

Column: 41598_2021_88671_MOESM8_ESM.xlsx-Supp_Table_S3-Unnamed_5
Caption: studied tumors were kept for further analysis, i.e. 77 exonic mutations (Tables S2 and **S3**)  Supplementary Table S3
Genes (44): AEBP1, ANKRD36C, ARL6IP6, ATRX, AZIN1, CD109, COG3, COPA, DPY19L2, GATAD2A, GLT8D1, HLA-A, HLA-B, HLA-C, HLA-DQA1, HLA-DQB1, HLA-DRB1, IL6ST, JAG1, MUC3A, MUC6, MYL6B, NBPF1, NBPF10, NBPF15, NBPF8, NBPF9, NPEPL1, NPIPB15, NPIPB3, NPIPB5, PDE4DIP, PDPR, PDXDC1, RAB1A, RPL14, SERINC3, SETX, SLC25A39, SUB1, TAS2R19, TAS2R31, UBE2K, USF2

Column: 41598_2021_88671_MOESM10_ESM.xlsx-defuse_filtered-gene1; 41598_2021_88671_MOESM10_ESM.xlsx-defuse_filtered-gene_name1
Caption: all or several tumors was detected, except EEF1DP3-FRY which is actually a read-through (Table **S5**)  Supplementary Table S5
Genes (31): ARF6, ARHGEF10, CDKN2A, COL1A1, CPT1A, CTTN, DSC1, ENTPD1, FBXO25, GALNT2, KIAA1217, LAIR1, MS4A12, MS4A8, MTA2, MTAP, MYEOV, NAV3, NRXN3, PAFAH1B2, PAX6, PKM, RIN2, SAMD7, SELENOI, SPTBN1, SRGAP2B, STXBP6, TTI2, ZMIZ1, ZNF587B

Column: 41598_2021_88671_MOESM10_ESM.xlsx-defuse_filtered-gene2
Caption: all or several tumors was detected, except EEF1DP3-FRY which is actually a read-through (Table **S5**)  Supplementary Table S5
Genes (24): ATAD3C, C6orf62, DNAJC9, FRY, GDAP2, LMX1A, MBD3L1, MBOAT1, MOV10, MS4A8, NRXN1, OVCH1, PIN4, POU2F1, PPP4R3A, PRICKLE1, RAD51B, TBL1XR1, TCP1, TPK1, TSHZ3, USP46, YEATS2, ZNF302

Column: 41598_2021_88671_MOESM10_ESM.xlsx-defuse_filtered-gene_name2
Caption: all or several tumors was detected, except EEF1DP3-FRY which is actually a read-through (Table **S5**)  Supplementary Table S5
Genes (25): ATAD3C, C6orf62, DNAJC9, FRY, GDAP2, LMX1A, MBD3L1, MBOAT1, MOV10, MS4A8, NRXN1, OVCH1, PIN4, POU2F1, PPP4R3A, PRICKLE1, RAD51B, SRGAP2, TBL1XR1, TCP1, TPK1, TSHZ3, USP46, YEATS2, ZNF302
